Source: Rummagene, which extracts columns of genes from supplementary tables. Genes are given as human symbols even where the study used another organism, and not in the table's order.

Genes (13): GABARAPL2, DNAJB12, MAP1LC3B, ZFYVE1, GABARAP, TEX264, RETREG1, CCPG1, MAP1LC3C, MAP1LC3A, ATL3, SEC62, GABARAPL1
Column: mbc-33-ar84.nxml--Target
Caption: The qPCR (quantitative polymerase chain reaction) primers are given in **Table 5**  Quantitative PCR (qPCR) primersHSPA5eIF2B1HERPUD1SYVN1HSPA1AHSPA8TUBB

Paper: PMC9582645
